Paper: PMC10189495 (part 3 of 11)
Source: Rummagene, which extracts columns of genes from supplementary tables. Genes are given as human symbols even where the study used another organism, and not in the table's order.

Column: mmc10.xlsx-HCN1_wk7_1-Gene
Caption: S2 and S7, Data S5 and S6, and Tables S4, S5, S6, S7, S8, **S9**  Table S9. Interactor and non-interactor genes in the 19 individual IP and the 9 combined datasets, related to Figure 2
Genes (1225): AARS1 ABAT ABCA1 ABLIM1 ACAA1 ACADM ACAT1 ACAT2 ACLY ACOT7 ACOT8 ACOX3 ACSL3 ACSL4 ACTA1 ACTB ACTG1 ACTN4 ACTR10 ACTR1A ACTR1B ACTR2 ACTR3 ACVR1B ACVR2A ADAM10 ADCY8 ADD1 ADD2 ADD3 ADGRL1 ADGRL2 ADGRL3 ADH5 AFDN AFG3L2 AGAP1 AGAP3 AGPS AHCY AHSA1 AJM1 AK1 AKAP12 AKAP5 AKAP9 AKR1A1 AKR1B1 AKR1C1 ALB ALCAM ALDH18A1 ALDOA ALDOB ALDOC ALK ANK2 ANK3 ANO2 ANXA2 ANXA5 AP2A1 AP2A2 AP2B1 AP2M1 AP2S1 AP3B1 AP3B2 AP3D1 APC2 APLP1 APLP2 APP ARAP1 ARF1 ARF4 ARF6 ARG1 ARGLU1 ARHGAP1 ARHGAP39 ARHGDIA ARID3A ARID3B ARL3 ARL6IP5 ARL8A ARL8B ARPC1A ARPC2 ARPC3 ARPC4 ARPC5 ARPC5L ASIC1 ASTN1 ATAD3A ATAT1 ATIC ATL1 ATP1A1 ATP1A3 ATP1B1 ATP1B3 ATP2A2 ATP2B1 ATP2B2 ATP2B3 ATP2B4 ATP2C1 ATP5F1A ATP5F1B ATP5F1C ATP5F1D ATP5IF1 ATP5MF ATP5PD ATP5PO ATP6V0A1 ATP6V0D1 ATP6V1A ATP6V1B2 ATP6V1E1 ATP6V1G2 ATP6V1H ATP8A1 ATP8A2 ATP9A BANF1 BASP1 BMPR2 BNC2 BRINP3 BRSK1 BTBD10 BTF3L4 BTN2A1 C12orf57 C19orf53 C1QBP C3 CACNA1E CACNA2D1 CACNB1 CACNB3 CADM1 CADM3 CALM1 CALML5 CALR CAMK2A CAMK2B CAMK2D CAMK2G CAMKV CAMSAP3 CAND1 CANX CAP1 CAPN5 CAPRIN1 CAPZA1 CAPZA2 CAPZB CARMIL3 CASK CAT CBARP CCP110 CCT2 CCT3 CCT4 CCT5 CCT6A CCT7 CCT8 CD200 CD47 CD81 CDC42 CDC42BPB CDC42BPG CDC50A CDC5L CDH2 CELSR3 CENPV CEP131 CEP135 CEP170 CEP97 CFL1 CFL2 CHCHD3 CHCHD6 CHMP1A CHMP2A CHMP2B CHMP3 CHMP4B CKAP4 CKAP5 CKB CKMT1A CLASP1 CLASP2 CLIC1 CLIP1 CLIP2 CLIP4 CLSTN3 CLTA CLTB CLTC CMAS CMIP CNDP2 CNNM4 CNP CNRIP1 CNTF CNTN1 CNTNAP1 CNTNAP5 COPS4 CORO1A CORO1C CORO2A CORO2B CRABP1 CRIP2 CRMP1 CS CSNK2A1 CTBP1 CTNNA2 CTNNB1 CTNNBL1 CTNND1 CTNND2 CTSD CTTN CWC15 CXADR CYC1 CYFIP2 DAAM1 DBN1 DBT DCD DCLK1 DCLK2 DCTN1 DCTN2 DCTN3 DCTN4 DCTN5 DCX DCXR DDAH2 DDOST DDX1 DDX3X DECR2 DHX30 DHX9 DISP2 DLAT DLG4 DLG5 DLST DNAJA1 DNAJA2 DNER DNM1 DNM1L DNM3 DOCK6 DOCK7 DPYSL2 DPYSL3 DPYSL4 DPYSL5 DSG1 DSP DST DSTN DYNC1H1 DYNC1I2 DYNC1LI1 DYNC1LI2 DYNLL1 DYNLL2 DYNLRB1 DYNLT1 ECEL1 ECH1 ECHS1 EDIL3 EEF1A1 EEF1A2 EEF1G EEF2 EHD1 EHD3 EIF2S1 EIF2S2 EIF2S3 EIF4A1 EIF4A2 EIF5A ELAVL1 ELAVL2 ELAVL3 ELAVL4 ELOB ELOC EMD ENAH ENO1 ENO2 ENY2 EPB41 EPB41L1 EPB41L3 EPB41L5 EPHA3 EPHA4 EPHA5 EPHA6 EPHA7 EPHB1 EPHB2 EPHB3 EPRS1 EPS15L1 ERC1 ERC2 ERH ERP29 ESD ETFA EWSR1 EZR FABP5 FAM167A FAM171A1 FAM171A2 FAM89A FAM89B FARP1 FARSA FASN FAU FBXO41 FBXW11 FCF1 FDPS FICD FKBP4 FLG2 FLII FLOT1 FLOT2 FMNL2 FMR1 FN3K FRY FRYL FSCN1 FSD1 FXR1 FXR2 FYN G3BP2 GAB2 GABARAPL2 GABRA3 GAP43 GAPDH GAPDHS GDAP1 GDAP1L1 GDI1 GDI2 GGH GIT1 GIT2 GLO1 GLRX3 GNA13 GNAI1 GNAI2 GNAI3 GNAL GNAO1 GNAQ GNAS GNAZ GNB1 GNB2 GNG2 GNL3 GOLGA3 GOLGA7 GPC2 GPHN GPI GPRIN1 GRB2 GRIP1 GRN GSK3B GSN GSTP1 GTF2B GTF2I GTPBP4 H1-0 H1-10 H1-3 H1-4 H1-5 H2AC4 H2AX H2AZ1 H2BC15 H3-4 H4C1 HACD3 HADHA HCN2 HCN3 HCN4 HERC2 HGS HIP1 HIP1R HK1 HLA-A HLA-C HNRNPA1 HNRNPA2B1 HNRNPC HNRNPD HNRNPF HNRNPH1 HNRNPH2 HNRNPH3 HNRNPK HNRNPL HNRNPM HNRNPR HNRNPU HNRNPUL1 HP1BP3 HPX HRAS HS6ST1 HS6ST2 HSD17B10 HSD17B12 HSD17B4 HSP90AA1 HSP90AB1 HSP90B1 HSPA12A HSPA4 HSPA5 HSPA8 HSPA9 HSPD1 HSPE1 HSPE1-MOB4 HSPH1 HUWE1 HYOU1 IDH1 IDH2 IGF1R IGF2BP1 IGF2BP2 IGF2BP3 IGFBP5 IGSF3 IGSF8 IL1RAP IL6ST ILF2 ILF3 IMMT INA IPO5 IQSEC1 IQSEC2 IRGQ ISLR2 IST1 ITFG1 ITM2B ITM2C ITSN2 JAK1 JAKMIP1 JAKMIP2 JAKMIP3 JUP KARS1 KCTD7 KCTD8 KHDRBS1 KIAA1549 KIDINS220 KIF21A KIF21B KIF2A KIF5A KIF5B KIF5C KIRREL3 KLHL26 KPNB1 KPRP KRAS KRT1 KRT10 KRT14 KRT16 KRT17 KRT19 KRT2 KRT222 KRT5 KRT6A KRT77 KRT78 KRT8 KRT9 L1CAM LACTB LDHA LDHB LDLR LETMD1 LIFR LIG3 LIN7A LIN7C LONP2 LRBA LRCH4 LRP1 LRP3 LRPPRC LRRC47 LRRC59 LRRFIP2 LRRN3 LSAMP LSS LY6H LYAR LZTS1 MACF1 MACO1 MAGI3 MAP1A MAP1B MAP1LC3A MAP1LC3B MAP1S MAP2 MAP2K2 MAP4 MAP4K4 MAP6 MAP7 MAP7D1 MAPK8 MAPK8IP3 MAPRE1 MAPRE2 MAPRE3 MAPT MARCKS MARCKSL1 MARK1 MARK2 MARK3 MATR3 MCCC1 MCCC2 MCTS1 MCU MDH1 MDH2 MDK MFF MIA3 MIB1 MICOS13 MICU1 MICU3 MINK1 MIPOL1 MMP15 MMS19 MOAP1 MPG MRPL14 MRPL22 MRPL33 MRPS12 MT-CO2 MTCH2 MTCL2 MTCL3 MTFR1L MTMR2 MTUS2 MTX2 MVB12B MVK MVP MYCBP2 MYEF2 MYH10 MYH14 MYH9 MYL12A MYL6 MYO1B MYO1C MYO5A MYO5C NACA NAP1L4 NAPA NAPB NARS1 NAV1 NBEA NCAM1 NCAM2 NCKAP1 NCS1 NDRG4 NECAP1 NEDD4L NEFH NEFL NEFM NEO1 NES NEURL4 NF1 NF2 NGFR NHERF2 NIPSNAP1 NIPSNAP2 NLGN2 NLGN3 NLGN4X NME1-NME2 NMT1 NNT NONO NOP16 NPDC1 NPEPPS NPM1 NPTN NRP1 NRSN2 NRXN2 NSDHL NSF NSG1 NSG2 NTRK2 NUCLEOLIN NUDC NUDT21 NUMA1 NUMBL OAT OCIAD1 OGA OGT OLA1 OPA1 OSBPL3 OSBPL6 OTUB1 OXCT1 OXSR1 P2RX3 P4HB PABPC1 PABPC4 PAFAH1B1 PAFAH1B2 PAFAH1B3 PAK5 PALM PARK7 PARP1 PCBP1 PCBP2 PCDH1 PCDH17 PCDH18 PCDHA1 PCDHA2 PCDHA4 PCDHAC2 PCDHB10 PCDHB14 PCDHB15 PCDHB3 PCDHB5 PCDHB8 PCDHGA3 PCDHGA6 PCDHGB1 PCDHGB4 PCDHGB6 PCDHGC4 PCLO PCM1 PCMT1 PCNT PDCD6IP PDE4DIP PDGFD PDHB PDIA3 PDIA6 PEA15 PEBP1 PEX13 PEX5 PEX5L PFDN5 PFKL PFKM PFKP PFN1 PFN2 PGAM1 PGAM5 PGD PGK1 PGM2L1 PGRMC1 PHB1 PHB2 PHF6 PIN1 PIP4P1 PITPNC1 PKM PLCB1 PLCB3 PLCB4 PLCXD2 PLD3 PLEC PLEKHA5 PLEKHA6 PLEKHO1 PLPPR3 PLXNA1 PLXNA2 PLXNA3 PLXNA4 PNMA2 PNMA8A PNPLA8 PODXL PON1 POTEF POTEJ PPFIA3 PPIA PPIB PPIG PPP1CA PPP1CB PPP1CC PPP1R9A PPP1R9B PPP2CA PPP2R1A PPP2R2A PPP2R5D PPP2R5E PPP3CA PRDX1 PRDX2 PRDX3 PRDX5 PRDX6 PREP PRICKLE2 PRKACA PRKACB PRKAG1 PRKAR1A PRKAR2A PRKAR2B PRKCE PRKDC PRKRA PRP4K PRPH PRRT2 PRSS1 PRUNE2 PSAP PSMC3 PSMC5 PSMC6 PSMD11 PSMD12 PSMD2 PSMD3 PTGES3 PTK7 PTN PTPN1 PTPRA PTPRD PTPRF PTPRG PTPRO PTPRS PURA PURG PYGB PYGL RAB10 RAB11B RAB14 RAB18 RAB1A RAB1B RAB21 RAB2A RAB2B RAB33A RAB33B RAB35 RAB3A RAB3B RAB3C RAB3IP RAB4A RAB4B RAB5A RAB5B RAB5C RAB6A RAB6B RAB7A RAB8B RAC1 RAC3 RAE1 RALA RALBP1 RAN RANBP6 RAP1A RAP1GDS1 RAP2C RAPGEF4 RARS1 RBFA RBM39 RBMX RBP1 RCN2 RDX REEP1 REPS1 RET RHEB RHOA RHOB RHOC RIMS1 RIMS2 RMDN3 RNF150 RNH1 ROBO1 RPL10 RPL10A RPL11 RPL12 RPL13 RPL13A RPL14 RPL15 RPL17 RPL18 RPL18A RPL19 RPL21 RPL22 RPL23 RPL23A RPL24 RPL26 RPL27 RPL27A RPL28 RPL29 RPL3 RPL30 RPL31 RPL32 RPL34 RPL35 RPL35A RPL36 RPL36A RPL36AL RPL37A RPL38 RPL4 RPL5 RPL6 RPL7 RPL7A RPL8 RPL9 RPLP0 RPLP1 RPLP2 RPN2 RPS10 RPS11 RPS12 RPS13 RPS14 RPS15 RPS15A RPS16 RPS17 RPS18 RPS19 RPS2 RPS20 RPS23 RPS24 RPS25 RPS26 RPS27A RPS28 RPS29 RPS3 RPS3A RPS4X RPS4Y1 RPS5 RPS6 RPS7 RPS8 RPS9 RPSA2 RRP12 RSPO2 RTN1 RTN3 RTN4 RUFY3 RUVBL1 RUVBL2 RYR3 S100A9 SAMM50 SAR1A SCCPDH SCG2 SCN2A SCN3A SCN8A SCN9A SCP2 SCRN1 SDCBP SDK1 SEC13 SEC16A SEC22B SEC31A SEMA4C SEMG1 SEMG2 SEPTIN11 SEPTIN3 SEPTIN5 SEPTIN6 SEPTIN7 SEPTIN9 SERINC1 SFPQ SFRP1 SFXN1 SFXN3 SGCE SH3GLB1 SHISA6 SHTN1 SKP1 SLC17A6 SLC18A3 SLC25A1 SLC25A11 SLC25A12 SLC25A13 SLC25A22 SLC25A25 SLC25A3 SLC25A4 SLC25A5 SLC25A6 SLC2A14 SLC3A2 SLC43A2 SLC4A10 SLC4A7 SLC4A8 SLIT1 SLIT2 SLITRK3 SLITRK4 SMAP2 SMOC2 SMPD3 SNAP25 SNAP91 SNCG SNPH SNX12 SOD1 SON SORBS1 SORBS2 SPHKAP SPINT2 SPRY4 SPTAN1 SPTBN1 SPTBN2 SRC SRCIN1 SRGAP2 SRI SRP14 SRP9 SRPK2 SRRM2 ST13 ST7 STAU1 STAU2 STIP1 STMN1 STMN2 STOML2 STON2 STRAP STUB1 STX12 STX1A STX1B STX7 STXBP1 SUCLA2 SUGP2 SUGT1 SULF2 SV2A SVIL SYBU SYN1 SYN3 SYNCRIP SYNE1 SYNGAP1 SYNGR3 SYNM SYP SYT1 SYT11 SYT13 SYT2 SYT4 SYT5 SYT7 TAC1 TAGLN3 TANC2 TAOK1 TAOK2 TBC1D10B TBCB TCOF1 TCP1 TENM1 TENM3 TENM4 TFAM TFG TGFBR1 TIMM50 TJP1 TKT TLN2 TMA16 TMCC1 TMCC2 TMCC3 TMED10 TMEFF1 TMEFF2 TMEM132A TMEM97 TMOD1 TMOD2 TMOD3 TMSB10 TMSB4X TNIK TNPO2 TOLLIP TOM1 TOP1 TPBGL TPI1 TPM1 TPM3 TPM4 TPT1 TRAPPC14 TRAPPC5 TRIM2 TRIM21 TRIM28 TRIM3 TRIM71 TRIO TRMT10C TSG101 TSR1 TTYH3 TUBA1A TUBA4A TUBB TUBB2A TUBB2B TUBB3 TUBB4A TUBB4B TUBB6 TUFM TXN TYRO3 UBA1 UBE2M UBE2N UBE4A UBR4 UBTF UCHL1 ULBP3 UNC5C USO1 USP27X USP5 USP9X VAMP2 VANGL2 VAPA VAPB VAT1 VAT1L VCL VCP VDAC1 VDAC2 VDAC3 VGF VIM VPS33B VPS35 VPS4A WBP11 WDR1 WDR37 WDR47 WNK2 WWP2 XKR7 XPNPEP1 XPR1 XRCC1 XRCC5 XRCC6 YBX1 YME1L1 YWHAB YWHAE YWHAG YWHAH YWHAQ YWHAZ ZC2HC1A ZCCHC17 ZCCHC3 ZNF593

Column: mmc10.xlsx-HCN1_wk7_2-Gene
Caption: S2 and S7, Data S5 and S6, and Tables S4, S5, S6, S7, S8, **S9**  Table S9. Interactor and non-interactor genes in the 19 individual IP and the 9 combined datasets, related to Figure 2
Genes (435): ABAT ABLIM1 ACOT7 ACTA1 ACTB ACTBL2 ACTG1 ACTN4 ACTR1A ACTR2 ACTR3 ACVR1B ADD1 ADD2 ADD3 AFG3L2 AGAP1 ALB ALDH18A1 ALDOA ANK1 ANK2 ANXA2 AP2B1 AP2M1 AP3B2 AP3D1 AP3M1 APLP2 APP ARG1 ARID3B ARPC1A ARPC2 ARPC3 ARPC4 ARPC5 ASTN1 ATAT1 ATP1A3 ATP1B1 ATP2B1 ATP5F1A ATP5F1B ATP5F1C ATP5PO ATP6V0A1 ATP6V1A ATP6V1B2 AZGP1 BASP1 C1QBP C3 CACNA2D1 CALM1 CALML5 CAMK2A CAMK2B CAMK2D CAMK2G CAMKV CAPZA1 CAPZA2 CAPZB CASP14 CAT CCT6A CDC42BPB CEP170 CFL1 CHMP2A CHMP3 CHMP4B CHMP5 CKB CLASP1 CLASP2 CLIP2 CLTC CMAS CNTN1 CNTNAP1 CORO1C CORO2A CORO2B CRIP2 CRMP1 CTNNA2 CTNNB1 CTSD CTTN CYFIP2 DAPK1 DBN1 DCD DCLK1 DCTN2 DCX DNER DOCK7 DPYSL2 DPYSL3 DPYSL4 DPYSL5 DSG1 DSP DST DSTN DYNC1H1 ECEL1 EDIL3 EFHD2 EIF2S1 ENO1 ENO2 EPB41 EPB41L3 EPB41L5 EPHA4 EPHA5 ERC1 FAM171A2 FAM89B FARP1 FASN FAU FGF13 FLG2 FLII FMNL2 FRYL FSCN1 FSD1 GABARAPL2 GAP43 GAPDH GDI2 GNAI1 GNAI2 GNAI3 GNAO1 GNAQ GNB1 GNB2 GPI GRB2 GSN GTF2I H1-10 H1-4 H2AC4 H2BC15 HAL HCN2 HCN3 HCN4 HIP1R HK1 HLA-C HNRNPC HSBP1 HSP90AA1 HSP90AB1 HSPA12A HSPA5 HSPA8 HSPA9 HSPD1 HSPE1 IDH1 IGF2BP1 IGF2BP2 IGSF3 IL1RAP INA ISLR2 ITM2B ITM2C JAK1 JAKMIP1 JAKMIP2 JUP KIDINS220 KIF2A KIF5C KRAS KRT1 KRT10 KRT14 KRT16 KRT17 KRT18 KRT19 KRT2 KRT5 KRT6A KRT72 KRT77 KRT78 KRT79 KRT8 KRT80 KRT9 L1CAM LDHA LGALS7 LIFR LRCH4 LRRC59 LRRFIP2 MACF1 MAP1A MAP1B MAP2 MAP6 MAP7 MAP7D1 MAPK8IP3 MAPT MARCKS MARK1 MARK2 MCCC2 MDH2 MPG MRPL14 MRPL15 MRPL33 MRPS12 MTCL3 MTUS2 MYH10 MYH9 MYL12B MYL6 MYL6B MYO18A MYO1B MYO1C MYO5A NCAM1 NEFH NEFL NEFM NES NOP16 NRP1 NSG1 NSG2 NTRK2 OSBPL6 PAFAH1B3 PALM PCDH18 PCDH8 PCDHA12 PCDHA2 PCDHA4 PCDHB10 PCDHB16 PCDHB2 PCDHB3 PCDHGB4 PCDHGB6 PCDHGC4 PCM1 PCMT1 PDIA3 PEX5L PFKM PFN1 PFN2 PGAM4 PGK1 PHB1 PIP PKM PLCB1 PLD3 PLEC PLPPR3 PLXNA4 POTEF PPIA PPP1CC PPP1R9A PPP1R9B PPP2R1A PRDX1 PRDX2 PRDX3 PRDX5 PRKACB PRKAR1A PRKRA PRPH PTN PTPRA PTPRF PTPRS PYGB RAB10 RAB14 RAB1A RAB2A RAB3A RAB5B RAB5C RAB6A RAB7A RABL6 RAI14 RALA RAP1A RBM39 RPL10 RPL10A RPL11 RPL12 RPL13 RPL17 RPL18 RPL22 RPL23 RPL23A RPL24 RPL26 RPL27A RPL31 RPL35 RPL37A RPL38 RPL4 RPL7 RPL8 RPL9 RPLP0 RPLP1 RPLP2 RPS10 RPS11 RPS13 RPS14 RPS15 RPS15A RPS16 RPS17 RPS18 RPS19 RPS2 RPS20 RPS23 RPS24 RPS25 RPS26 RPS27A RPS28 RPS29 RPS3 RPS3A RPS4X RPS5 RPS6 RPS7 RPS8 RPS9 RUFY3 S100A9 SCN9A SEPTIN6 SEPTIN7 SERPINB12 SFRP1 SLC25A4 SLC25A5 SLC25A6 SLC2A14 SNAP91 SNCG SPTAN1 SPTBN1 SPTBN2 SRCIN1 STMN1 STX1B STXBP1 SYNM SYT1 SYT11 SYT5 TBC1D10B TFAM TFG THSD7A TMA16 TMCC1 TMEM132A TMOD1 TMOD2 TNIK TOP1 TPM1 TPM3 TPM4 TRIM21 TSR1 TUBA1A TUBA1B TUBB TUBB2A TUBB2B TUBB3 TUBB4A TUBB4B TUFM UBA1 UCHL1 USP27X VAMP2 VAT1 VAT1L VGF VIM VPS4A VTA1 WDR47 XPR1 YME1L1 YWHAB YWHAE YWHAG YWHAH YWHAQ YWHAZ ZC2HC1A

Column: mmc10.xlsx-RIMS1_wk4_1-Gene
Caption: S2 and S7, Data S5 and S6, and Tables S4, S5, S6, S7, S8, **S9**  Table S9. Interactor and non-interactor genes in the 19 individual IP and the 9 combined datasets, related to Figure 2
Genes (628): ABLIM1 ABLIM2 ABLIM3 ACOT7 ACTBL2 ACTC1 ACTG1 ACTN4 ACTR10 ACTR1A ACTR2 ACTR3 ADD1 ADD2 ADD3 AFAP1 AGAP1 ALB ALDOA ANK2 ANK3 ANXA2 AP2A1 AP2A2 AP2B1 AP2M1 AP3D1 APOD ARF1 ARGLU1 ARHGAP21 ARL8B ARMCX4 ARPC1A ARPC2 ARPC3 ARPC4 ARPC5 ARPC5L ATAD5 ATAT1 ATP1A2 ATP1A3 ATP1B1 ATP2B1 ATP5F1A ATP5F1B ATP5F1C ATP5F1D ATP5ME ATP5MG ATP5PO ATP6V0A1 ATP6V0D1 ATP6V1A ATP6V1B2 ATP6V1C1 ATP6V1D ATP6V1E1 ATP6V1G1 ATP6V1G2 ATP9A BASP1 BCKDHA BCKDHB BSCL2 BSN BTF3L4 C11orf98 C19orf53 CACNA2D1 CALM2 CALML3 CALR CAMK2B CAMK2D CAMK2G CAMKV CAPZA1 CAPZA2 CAPZB CASK CASP14 CCDC91 CCT2 CCT3 CCT4 CCT6A CCT7 CDC42 CDH2 CEP135 CEP170 CFL1 CHTOP CKAP4 CKB CLASP1 CLASP2 CLIP2 CLTA CLTC CLU CMAS CNNM2 CNTN1 CNTNAP1 COA4 CORO1C CORO2A CORO2B CRABP1 CRACD CRMP1 CS CTNNA2 CTNNB1 CTNND1 CTNND2 CTSD CTTN DAPK1 DBN1 DBT DCD DCLK1 DCTN1 DCTN2 DCX DDX17 DDX3X DDX41 DHX9 DLD DLST DMTN DPYSL2 DPYSL3 DPYSL4 DPYSL5 DSG1 DSP DST DSTN DYNC1H1 DYNLL1 DYNLL2 DZIP3 EDIL3 EEF1A2 EEF2 EFHD2 EHD1 EIF2S3 ELAVL1 ELAVL2 ELAVL3 ELAVL4 ELOC ENO1 ENO2 EPB41 EPB41L3 EPB41L5 EPHA5 ERC1 ERC2 ERH FARP1 FASN FAU FLG2 FLII FLOT1 FLOT2 FMN2 FMNL2 FMR1 FSCN1 FTSJ3 FXR1 FYN GABBR1 GABBR2 GAP43 GAPDH GDI1 GDI2 GFRA2 GNA11 GNAI1 GNAI2 GNAI3 GNAO1 GNAQ GNAS GNB1 GNB2 GNG2 GPI GPRIN1 GRAMD1A GRB2 GRIP1 GRN GRPEL1 GSN GSTP1 H1-0 H1-10 H1-3 H1-5 H2AC7 H2AZ1 H2BC15 H3-3A H4C1 HACD3 HK1 HNRNPA1 HNRNPA2B1 HNRNPA3 HNRNPAB HNRNPC HNRNPD HNRNPDL HNRNPH1 HNRNPH2 HNRNPH3 HNRNPK HNRNPL HNRNPM HNRNPR HNRNPU HSBP1 HSD17B10 HSD17B12 HSP90AA1 HSP90AB1 HSP90B1 HSPA12A HSPA1A HSPA4 HSPA5 HSPA8 HSPA9 HSPD1 HSPE1 HSPH1 IDH1 IGF2BP1 IGF2BP2 IGF2BP3 IGFBP5 ILF2 ILF3 INA IQSEC1 JAKMIP1 JAKMIP2 JAKMIP3 JUP KALRN KCTD12 KCTD16 KCTD8 KHDRBS1 KHDRBS3 KIDINS220 KIF21B KIF2A KIF5C KRT1 KRT10 KRT13 KRT14 KRT16 KRT17 KRT18 KRT19 KRT2 KRT222 KRT31 KRT36 KRT4 KRT5 KRT6B KRT6C KRT73 KRT77 KRT78 KRT8 KRT84 KRT9 L1CAM LACTB LDHA LDHB LIMA1 LIN7A LRRC59 LRRFIP2 LSAMP LUC7L2 LY6H MACF1 MAP1A MAP1B MAP1LC3A MAP2 MAP4 MAP4K4 MAP6 MAP7 MAP7D1 MAPK8IP1 MAPK8IP3 MAPRE3 MAPT MARK1 MARK2 MARK3 MATR3 MDH2 MDK MPRIP MRPL14 MRPL33 MTCL3 MYEF2 MYH10 MYH14 MYH9 MYL12A MYL6 MYL6B MYO18A MYO1B MYO1C MYO5A NACA NAV1 NCAM1 NEB NEFH NEFL NEFM NES NIFK NLGN2 NME1-NME2 NONO NOP16 NPM1 NTM NUCLEOLIN NVL P2RX3 PABPC1 PABPC4 PALM PALM2AKAP2 PCBP1 PCBP2 PCDHB8 PCDHGB2 PCDHGB6 PCLO PCMT1 PDIA3 PDZD11 PFN1 PFN2 PGD PGK1 PHB1 PHB2 PHLDB1 PIP PKM PLEC PLEKHA5 PLEKHA6 PLXNA4 PNN POTEF POTEI POTEJ PPFIA1 PPFIA2 PPFIA3 PPIA PPP1CA PPP1CB PPP1CC PPP1R12A PPP1R18 PPP1R9A PPP1R9B PPP2CA PPP2CB PPP2R1A PPP2R5C PPP2R5E PRDX1 PRDX2 PRDX5 PRICKLE2 PRKAR2A PRKRA PRP4K PRPF8 PRPH PRSS1 PSMD4 PTBP1 PTDSS1 PTN PTPRD RAB10 RAB14 RAB1A RAB2A RAB35 RAB3A RAB5C RAB6A RAB6B RAB6C RAB7A RAC1 RAI14 RALA RALY RAN RAPGEF4 RBBP6 RBM39 RBMX RBP1 RCN2 REEP1 REEP4 RHOC RHOG RIMS2 RIMS3 RP9 RPL10 RPL10A RPL11 RPL12 RPL13 RPL13A RPL14 RPL15 RPL17 RPL18 RPL18A RPL19 RPL21 RPL22 RPL23 RPL23A RPL24 RPL26 RPL26L1 RPL27 RPL27A RPL28 RPL29 RPL3 RPL30 RPL31 RPL32 RPL34 RPL35 RPL35A RPL36 RPL36AL RPL37A RPL38 RPL39 RPL4 RPL5 RPL6 RPL7 RPL7A RPL8 RPL9 RPLP0 RPLP1 RPLP2 RPS10 RPS11 RPS12 RPS13 RPS14 RPS15 RPS15A RPS16 RPS17 RPS18 RPS19 RPS2 RPS20 RPS23 RPS24 RPS25 RPS26 RPS27A RPS28 RPS29 RPS3 RPS3A RPS4X RPS4Y1 RPS5 RPS6 RPS7 RPS8 RPS9 RTN1 RTN4 RUFY3 S100A8 SAMD1 SBSN SCAI SDCBP SFRP1 SIPA1L2 SLC25A3 SLC25A5 SLC25A6 SLIT1 SLX9 SNAP25 SNCG SNRNP200 SNRPE SON SORBS1 SPATA31H1 SPECC1L SPTAN1 SPTBN1 SPTBN2 SPTBN4 SRC SRCIN1 SRP14 SRP9 SRRM2 SRSF3 ST13 STAU1 STAU2 STMN1 STXBP1 SUGP2 SV2A SVIL SYNCRIP SYNE2 SYNM SYT1 SYT11 TAGLN3 TANC2 TCOF1 TCP1 TFAM THY1 TLR7 TMA16 TMOD1 TMOD2 TMOD3 TNIK TOP1 TPM1 TPM3 TRA2B TRIM21 TRIM71 TSC1 TSR1 TTN TUBA1A TUBA1B TUBB TUBB2A TUBB2B TUBB3 TUBB4A TUBB4B TUFM TWF1 TXN UBA1 UCHL1 UNC13A UNC13B VANGL2 VAPA VAT1 VAT1L VDAC1 VDAC2 VDAC3 VGF VIM WBP11 WDR1 WDR47 XRCC6 YWHAB YWHAE YWHAG YWHAH YWHAQ YWHAZ ZC2HC1A ZCCHC17 ZNF189 ZNF300 ZNF593

Column: mmc10.xlsx-RIMS1_wk4_2-Gene
Caption: S2 and S7, Data S5 and S6, and Tables S4, S5, S6, S7, S8, **S9**  Table S9. Interactor and non-interactor genes in the 19 individual IP and the 9 combined datasets, related to Figure 2
Genes (450): ACOT7 ACTA1 ACTB ACTG1 ACTR1A ADD1 ADD2 AFG3L2 AGAP1 ALB ALYREF ANK2 AP2A1 AP2A2 AP2B1 AP2M1 AP3B2 AP3D1 AP3M1 ARF1 ARF4 ARGLU1 ATAT1 ATP1A3 ATP5F1A ATP5F1B ATP5F1C ATP5PO ATP6V0A1 ATP6V0D1 ATP6V1A ATP6V1B2 ATP6V1D ATP6V1E1 ATP6V1G2 AURKAIP1 BANF1 BASP1 BSN C11orf98 CACNA2D1 CALM1 CAMK2B CAMK2D CAMK2G CAMKV CAMSAP3 CAPZA1 CAPZA2 CAPZB CARM1 CCDC91 CCT6A CCT7 CDC42BPB CDC5L CEP170 CFL1 CKAP4 CKB CLASP1 CLASP2 CLTA CLTB CLTC CMAS CNTN1 CNTNAP1 CORO2B CRABP1 CRMP1 CS CSNK2A1 CTNNB1 CTNND1 CTSD DBN1 DCD DCLK1 DCX DDX17 DDX5 DDX56 DES DHX15 DHX9 DPYSL2 DPYSL3 DPYSL4 DPYSL5 DSP DST DYNC1H1 DYNC1LI1 EDIL3 EIF2S1 EIF2S3 EIF4A2 EIF5A ELAVL2 ELAVL4 ENO1 EPB41 EPB41L1 EPB41L3 EPB41L5 EPRS1 ERC1 ERC2 ERH FARP1 FAU FBXO41 FGF13 FLG2 FMNL2 FMR1 FSCN1 FTSJ3 FYN GAP43 GAPDH GAPDHS GDI1 GDI2 GNAO1 GNAQ GNAS GNB2 GNG2 GNL2 GNL3 GRAMD1A GRB2 GRIP1 GTPBP4 H1-0 H1-10 H1-2 H1-4 H1-5 H2AC7 H2AX H2AZ1 H2BC15 H3-3A H4C1 HK1 HNRNPA0 HNRNPA1 HNRNPA2B1 HNRNPA3 HNRNPC HNRNPD HNRNPH1 HNRNPH3 HNRNPK HNRNPL HNRNPM HNRNPR HNRNPU HP1BP3 HSBP1 HSP90AA1 HSP90AB1 HSPA12A HSPA4L HSPA5 HSPA8 HSPA9 HSPD1 HSPE1 HYOU1 IARS1 IDH1 IGF2BP1 IGF2BP2 IGF2BP3 IGFBP5 ILF2 ILF3 INA IQSEC1 JAK1 JAKMIP1 JAKMIP2 JUP KALRN KCTD16 KCTD8 KHDRBS1 KHDRBS3 KIF2A KIF5C KPRP KRT8 L1CAM LARP1 LDHA LDHB LRRC59 MAP1A MAP1B MAP1LC3B MAP2 MAP4 MAP4K4 MAP6 MAP7 MAP7D1 MAPK8IP3 MAPRE2 MAPT MARCKS MARCKSL1 MARK1 MARK2 MARK3 MATR3 MDH2 MDK MIA3 MRPL14 MRPL15 MRPL16 MRPL22 MRPL33 MTCL3 MYCBP2 MYEF2 MYH10 MYH9 MYL12A MYL6 MYO5A NAT10 NAV1 NCAM1 NEFH NEFL NEFM NES NMT1 NOP16 NPM1 NUCLEOLIN OLA1 PABPC1 PAFAH1B3 PARK7 PCBP1 PCBP2 PCDHGB6 PCLO PCM1 PCMT1 PDIA3 PES1 PFN1 PFN2 PGK1 PHB1 PHB2 PHF6 PIP PKM PLBD2 PLD3 PLEC PLEKHA5 PLXNA4 PPFIA1 PPFIA2 PPIA PPP1CA PPP2CA PPP2R1A PPP2R2A PPP2R5E PRDX1 PRDX2 PRDX5 PRKAR2B PRP4K PRPH PSIP1 PSMD12 PTN PYGB RAB10 RAB14 RAB2A RAB3B RAB6A RAB7A RAB8A RABL6 RAC1 RALA RALY RAP1GDS1 RAPGEF4 RBFA RBIS RBM39 RBMX RHOB RHOC RHOQ RIMS2 RIMS3 RPL10 RPL10A RPL11 RPL12 RPL13 RPL14 RPL15 RPL17 RPL18A RPL19 RPL21 RPL22 RPL23 RPL23A RPL24 RPL26 RPL27A RPL28 RPL29 RPL3 RPL31 RPL32 RPL34 RPL35 RPL35A RPL36A RPL37A RPL38 RPL4 RPL6 RPL7 RPL7A RPL7L1 RPL8 RPL9 RPLP0 RPLP1 RPS10 RPS11 RPS13 RPS14 RPS15 RPS15A RPS16 RPS17 RPS18 RPS19 RPS2 RPS20 RPS23 RPS24 RPS25 RPS26 RPS27A RPS28 RPS29 RPS3 RPS3A RPS4X RPS4Y1 RPS5 RPS6 RPS7 RPS8 RPS9 RRP12 RSPO2 RUFY3 S100A9 SAFB SARM1 SCAI SELENOH SERPINB12 SF3B3 SFRP1 SFSWAP SLC25A5 SLX9 SNCG SNRNP200 SON SPECC1L SPTAN1 SPTBN1 SPTBN2 SRCIN1 SRP14 SRP9 SRPK2 SRRM1 SRRM2 STMN1 SYNM SYT1 TCOF1 TCP1 TFAM THSD7A TMA16 TMOD2 TMSB10 TMSB4X TOP1 TPM3 TRIM21 TRMT10C TSR1 TUBA1A TUBA1B TUBB TUBB2A TUBB2B TUBB3 TUBB4A TUFM TXN U2SURP UCHL1 UNC13A UNC13B VCP VDAC1 VDAC2 VDAC3 VGF VIM WBP11 WDR47 WWC3 YWHAB YWHAE YWHAG YWHAH YWHAQ YWHAZ ZC2HC1A ZCCHC17 ZNF593

Column: mmc10.xlsx-SYNGAP1_wk2-Gene
Caption: S2 and S7, Data S5 and S6, and Tables S4, S5, S6, S7, S8, **S9**  Table S9. Interactor and non-interactor genes in the 19 individual IP and the 9 combined datasets, related to Figure 2
Genes (562): ABLIM1 ACLY ACOT7 ACTA1 ACTB ACTBL2 ACTG1 ACTN4 ACTR1A ACTR2 ACTR3 ADD1 ADD2 AFAP1 AGAP1 AKAP12 ALB ALDOA ANK2 ANXA2 AP2A1 AP2A2 AP2B1 AP2M1 AP3B2 AP3D1 AP3M1 AP3S1 ARGLU1 ARHGAP21 ARHGEF7 ARPC1A ARPC2 ARPC3 ARPC4 ARPC5 ARPC5L ATAD3B ATF7IP ATP1A2 ATP1A3 ATP1B1 ATP5F1A ATP5F1B ATP5F1C ATP5MF ATP5PB ATP5PO ATP6V0A1 ATP6V0D1 ATP6V1A ATP6V1B2 ATP6V1C1 ATP6V1D ATP6V1E1 ATP6V1G2 BAIAP2 BANF1 BASP1 C1orf35 CACNA2D1 CALM1 CAMKV CANX CAPZA1 CAPZA2 CAPZB CCNY CCT2 CCT3 CCT4 CCT5 CCT6A CCT7 CCT8 CD59 CDC5L CDH2 CENPV CEP170 CFL1 CHD3 CHERP CHMP1A CHMP4B CKAP4 CKB CLASP1 CLASP2 CLTA CLTB CLTC CMAS CNTFR CNTN1 CNTNAP1 CORO1C CORO2A CORO2B COTL1 CRABP1 CRACD CRMP1 CSNK1G3 CTNNA2 CTNNB1 CTNND1 CTNND2 CTTN CYFIP2 CYLD DAPK1 DBN1 DCAF7 DCD DCLK1 DCX DDX17 DDX23 DDX41 DDX56 DHX15 DHX9 DMTN DOCK7 DPYSL2 DPYSL3 DPYSL4 DPYSL5 DST DSTN DYNC1H1 DYNC1LI1 DYNLL1 DYNLL2 EDIL3 EEF1G EEF2 EFHD2 EFTUD2 EIF1AX EIF4A2 ELAVL2 ELAVL3 ELAVL4 ELOB ENAH EPB41 EPB41L1 EPB41L3 EPB41L5 ERC2 ERH ERLIN2 FARP1 FASN FAU FLII FLOT1 FLOT2 FMNL2 FMR1 FRG1 FSCN1 FYN GABARAPL2 GAP43 GAPDH GFRA1 GFRA2 GIT1 GLIPR2 GNA11 GNAI1 GNAI2 GNAI3 GNAO1 GNAS GNAZ GNB1 GNB2 GNG2 GNL2 GNL3 GPC2 GPHN GPRIN1 GRB2 GRIP1 GRN GSK3B GSN GTPBP4 H1-0 H1-10 H1-3 H1-5 H2AC4 H2AC7 H2AX H2AZ1 H2BC15 H3-4 H4C1 HADHA HK1 HNRNPA0 HNRNPA1 HNRNPA2B1 HNRNPA3 HNRNPC HNRNPD HNRNPH1 HNRNPH3 HNRNPK HNRNPL HNRNPM HNRNPU HP1BP3 HSP90AA1 HSP90AB1 HSP90B1 HSPA12A HSPA4 HSPA5 HSPA8 HSPA9 HSPD1 IGF2BP1 IGF2BP2 IGF2BP3 IGLL5 ILF2 ILF3 INA ISL1 ISL2 JUP KCTD16 KHDRBS1 KIF21B KIF2A KIF5C KRAS KRT1 KRT10 KRT14 KRT16 KRT18 KRT19 KRT2 KRT31 KRT5 KRT6B KRT77 KRT8 KRT9 L1CAM LDB1 LDHB LEMD2 LIG3 LIMA1 LIMCH1 LIN7A LRRC59 LRRFIP2 LSAMP LUC7L2 LZTS1 MACF1 MAP1A MAP1B MAP1LC3B MAP2 MAP4 MAP4K4 MAP6 MAP7 MAP7D1 MAPK8IP1 MAPK8IP3 MAPRE1 MAPRE2 MAPT MARCKS MARK1 MARK2 MATR3 MDK MPG MPRIP MRPS12 MTCL3 MYH10 MYH2 MYH9 MYL12B MYL6 MYL6B MYO18A MYO1B MYO1C MYO5A NAT10 NAV1 NCAM1 NCOA5 NEFL NEFM NES NONO NOP16 NPM1 NUCLEOLIN PABPC1 PAFAH1B3 PAICS PAK1IP1 PAK5 PALM PALM2AKAP2 PARP1 PCBP1 PCBP2 PCMT1 PELP1 PES1 PFN1 PFN2 PHB1 PHB2 PHF6 PKHD1 PKM PLD3 PLEC PLEKHA5 PLEKHA6 PLEKHO1 POM121C POTEF POTEI POTEJ PPFIBP1 PPIA PPIG PPP1CA PPP1CB PPP1CC PPP1R12A PPP1R18 PPP1R9A PPP1R9B PPP2R1A PRCC PRDX1 PRDX2 PRDX5 PRMT1 PRMT5 PRP4K PRPF19 PRPF4 PRPF40A PRPF6 PRPF8 PRPH PRSS1 PTN RAB10 RAB4B RAB6A RABL6 RAC1 RAI14 RALA RALY RBIS RBM17 RBM25 RBM39 RBMX RBMXL1 RFTN1 RHOQ RIMS2 RP9 RPL10 RPL10A RPL11 RPL12 RPL13 RPL15 RPL17 RPL18A RPL21 RPL22 RPL23 RPL23A RPL24 RPL26 RPL27 RPL27A RPL28 RPL29 RPL3 RPL30 RPL31 RPL32 RPL34 RPL35 RPL36A RPL37A RPL38 RPL4 RPL5 RPL6 RPL7 RPL7A RPL8 RPL9 RPLP0 RPLP2 RPN1 RPS10 RPS11 RPS12 RPS13 RPS14 RPS15 RPS15A RPS16 RPS17 RPS18 RPS19 RPS2 RPS20 RPS23 RPS24 RPS25 RPS26 RPS27A RPS27L RPS28 RPS29 RPS3 RPS3A RPS4X RPS4Y1 RPS5 RPS6 RPS7 RPS8 RPS9 RPSA RRP12 RTN4 RTN4RL2 S100A9 SAFB SAFB2 SCYL2 SEC16A SEPTIN3 SEPTIN7 SETDB1 SF3A1 SF3A3 SF3B1 SF3B2 SF3B3 SF3B4 SFPQ SFRP1 SGPL1 SH3BGRL2 SIPA1L2 SLC25A3 SLC25A4 SLC25A5 SLC25A6 SNRNP200 SNRPA1 SNRPB SNRPD2 SON SORBS1 SORBS2 SPECC1L SPTAN1 SPTBN1 SPTBN2 SPTBN4 SRCIN1 SREK1 SRP14 SRP9 SRRM1 SRRM2 SRSF3 SSBP1 SSBP3 SSH1 SVIL SYT1 TAGLN2 TAGLN3 TBC1D10B TCOF1 TCP1 THRAP3 THY1 TMA16 TMEFF1 TMOD1 TMOD2 TMOD3 TMPO TOP1 TPM1 TPM3 TPM4 TRA2B TRIM3 TRIOBP TSR1 TUBA1A TUBA1B TUBA4A TUBB TUBB2A TUBB2B TUBB3 TUBB4B TUFM TXN U2SURP UBA1 UCHL1 URB1 VAT1 VCP VDAC2 VIM WBP11 WDR1 WDR47 XRCC5 XRCC6 YES1 YTHDC1 YWHAB YWHAE YWHAG YWHAH YWHAQ YWHAZ ZC2HC1A ZCCHC17 ZNF593 ZNF706

Column: mmc10.xlsx-SYNGAP1_wk3-Gene
Caption: S2 and S7, Data S5 and S6, and Tables S4, S5, S6, S7, S8, **S9**  Table S9. Interactor and non-interactor genes in the 19 individual IP and the 9 combined datasets, related to Figure 2
Genes (509): ACTB ACTC1 ACTG1 ADD1 AGAP1 ANK2 ANXA2 AP2A1 AP2A2 AP2B1 AP2M1 AP2S1 AP3B2 AP3D1 AP3M1 AP3S1 ARF1 ARGLU1 ARL14EP ASF1A ATAT1 ATF7IP ATP1A3 ATP1B1 ATP5F1A ATP5F1B ATP5F1C ATP5PO ATP6AP1 ATP6V0A1 ATP6V0C ATP6V0D1 ATP6V1A ATP6V1B2 ATP6V1C1 ATP6V1D ATP6V1E1 ATP6V1F ATP6V1G1 ATP6V1G2 BAIAP2 BANF1 BASP1 BCAS2 BCLAF1 BTBD2 CACNA2D1 CALM1 CAMK2G CAMKV CAPZA1 CAPZA2 CAPZB CCDC124 CCT2 CDC5L CDK11B CDK12 CENPV CEP170 CFL1 CHD4 CHERP CHMP1A CHMP4B CHTOP CKAP4 CKB CLASP1 CLASP2 CLTC CMAS CNTN1 CNTNAP1 COA5 CORO2B CRABP1 CRBN CRMP1 CTNNA2 CTNNB1 CTNND2 CYLD DBN1 DCD DCLK1 DCLK2 DCX DDX3X DDX41 DDX56 DHX15 DHX9 DNAJC9 DPYSL2 DPYSL3 DYNC1H1 EDIL3 EFTUD2 EIF1AX EIF2S3 EIF4A3 ELAVL2 ELAVL3 ELAVL4 ELOC ELOF1 EMD ENAH ENO1 EPB41 EPB41L3 EPB41L5 ERH ERLIN2 FAAP100 FARP1 FAU FGF13 FLG2 FLOT1 FLOT2 FMNL2 FRG1 FSCN1 FTSJ3 FXR1 FXR2 G3BP2 GAP43 GAPDH GDI1 GFRA2 GGA3 GNAI1 GNAI3 GNAO1 GNAS GNB1 GNL2 GNL3 GOLGA3 GPC2 GPHN GRB2 GRIP1 GRN GSK3B GTF2B GTPBP4 H1-0 H1-10 H1-2 H1-3 H1-4 H1-5 H2AJ H2AX H2AZ1 H2BC15 H3-3A H4C1 HNRNPA0 HNRNPA1 HNRNPA2B1 HNRNPA3 HNRNPC HNRNPD HNRNPDL HNRNPF HNRNPH1 HNRNPH2 HNRNPK HNRNPL HNRNPM HNRNPR HNRNPU HP1BP3 HSP90AA1 HSP90AB1 HSPA12A HSPA5 HSPA8 HSPA9 HSPD1 IGF2BP1 IGF2BP2 IGF2BP3 IGFBP5 ILF2 ILF3 INA IQSEC1 ISL1 ISL2 JUP KALRN KHDRBS1 KIDINS220 KIF2A KLF16 KLHDC10 KPNA3 KPNB1 KRT1 KRT10 KRT14 KRT16 KRT17 KRT2 KRT31 KRT5 KRT6B KRT8 KRT85 KRT86 KRT9 KRTAP2-1 LDB1 LDHB LIG3 LRRC47 LRRC59 LSAMP LSM8 LUC7L2 LUC7L3 MACF1 MAP1A MAP1B MAP2 MAP3K7 MAP4 MAP6 MAP7 MAP7D1 MAPRE2 MARCKS MARK1 MARK2 MARK3 MATR3 MDK MICU3 MPG MPRIP MRPL14 MRPL22 MRPL33 MRPS11 MRPS12 MYEF2 MYH10 MYH9 MYL12A MYL6 MYO1B MYO5A NACA NAT10 NAV1 NCAM1 NCKAP1 NEFH NEFL NEFM NEGR1 NES NMT1 NOL12 NONO NOP16 NPM1 NSUN5 PABPC1 PAICS PARP1 PCBP1 PCBP2 PCM1 PCMT1 PELP1 PES1 PFN1 PFN2 PGK1 PHB1 PHF5A PHF6 PIP PKM PLCD3 PLEC PLEKHA5 POM121C POTEE POTEF PPFIBP1 PPIA PPIG PPP1CC PRCC PRDX1 PRDX2 PRDX5 PRKAR2A PRKAR2B PRKRA PRMT1 PRMT5 PRP4K PRPF19 PRPF31 PRPF40A PRPF6 PRPF8 PRPH PTN PUF60 RAB1A RAB35 RAB6A RAB7A RABL6 RAI14 RBBP6 RBFA RBIS RBM17 RBM25 RBM39 RBMX RBMXL1 RFTN1 RIMS4 RPL10 RPL10A RPL11 RPL12 RPL13 RPL14 RPL15 RPL17 RPL18 RPL18A RPL19 RPL21 RPL22 RPL23 RPL23A RPL24 RPL26 RPL27 RPL27A RPL28 RPL29 RPL31 RPL32 RPL35 RPL36A RPL36AL RPL37A RPL38 RPL4 RPL6 RPL8 RPL9 RPLP0 RPLP1 RPLP2 RPS10 RPS11 RPS12 RPS13 RPS14 RPS15 RPS15A RPS16 RPS17 RPS18 RPS19 RPS2 RPS20 RPS23 RPS24 RPS25 RPS26 RPS27A RPS28 RPS29 RPS3 RPS3A RPS4X RPS4Y1 RPS5 RPS6 RPS7 RPS8 RPS9 RPSA2 RRP12 RUVBL1 SAFB SART1 SBSN SCAF1 SCYL2 SEC16A SETDB1 SF3A1 SF3A2 SF3A3 SF3B1 SF3B2 SF3B3 SF3B4 SF3B5 SF3B6 SFPQ SFRP1 SFSWAP SLC25A11 SLC25A3 SLC25A4 SLC25A5 SLC25A6 SLIT1 SLIT2 SMOC2 SNCG SNRNP200 SNRNP40 SNRPA1 SNRPB SNRPD1 SNRPF SON SPTAN1 SPTBN1 SRCIN1 SREK1 SRP14 SRP9 SRRM1 SRRM2 SRRM4 SRSF10 SRSF3 SRSF9 SSBP1 SSBP3 STMN2 STOML2 STT3B STXBP1 SUGP2 SYNCRIP SYNM SYT1 TAB2 TBC1D10B TCOF1 THRAP3 THSD7A TMA16 TMOD2 TMPO TOP1 TPM2 TRA2A TRA2B TRIM21 TRIM3 TSR1 TUBA1A TUBA1B TUBB TUBB2A TUBB2B TUBB3 TUBB4A TUFM TXN U2SURP UBA1 VAMP2 VANGL2 VASP VDAC2 VGF VIM VMA21 WBP11 WDR77 XPR1 XRCC5 XRCC6 YBX1 YTHDC1 YWHAB YWHAE YWHAG YWHAH YWHAQ YWHAZ ZC2HC1A ZCCHC17 ZFHX3 ZNF593
